Paper: PMC8668999
Source: Rummagene, which extracts columns of genes from supplementary tables. Genes are given as human symbols even where the study used another organism, and not in the table's order.

Column: 41598_2021_3325_MOESM1_ESM.docx-0-Target_gene
Caption: KDR by electroporation, and selected KDR#1 for use in the jetCRISPR-mediated transfection (Supplementary Fig. **S1**)  Supplementary Information
Genes (5): B4GALNT2, GGTA1, KDR, MSTN, PODXL
